Paper: PMC4133224
Source: Rummagene, which extracts columns of genes from supplementary tables. Genes are given as human symbols even where the study used another organism, and not in the table's order.

Column: pntd.0003088.s002.doc-0-Target
Caption: was normalized to internal control U6 RNA. The primers sequences are shown in Supplemental **Table S1**  Sequences of real-time RT-PCR primers used. (DOC)  Click here for additional data file
Genes (5): OAS1, GAPDH, IFNB1, IFITM1, MX1
